Paper: PMC10245570 (part 4 of 5)
Source: Rummagene, which extracts columns of genes from supplementary tables. Genes are given as human symbols even where the study used another organism, and not in the table's order.

Column: media-2.xlsx-S_RNA_vs_Scr_24H-Gene
Caption: and thus was comprised of proteins with a t-test statistic of >2.78 (Figure 2A, **Supplementary Table 2**)
Genes (2005): HNRNPK, CATSPERD, KRT27, IST1, GLUL, SNRPD2, CAMK2D, MACF1, CTSC, TIMM44, SF3A3, CSTB, LTF, SKIC2, PLIN2, VCP, ALDH2, CWC15, RDH11, GARS1, PSMC1, MVK, RPL27, SACM1L, S100A7, CENPV, LSM5, ABCF2, CSTA, NPLOC4, BRPF1, CALB1, SLPI, LMO7, RPL3, SERPINA12, KLC2, TMEM165, GK, PLEKHA5, ITGAV, H4C1, ERGIC2, LONP1, COPZ1, SLC1A5, MAT2A, TPT1, BPNT1, CRB1, USP14, MRPS17, NBAS, EPS15L1, DYNLRB1, SKIC8, MYH14, PRPF38A, ALYREF, PRDX4, PRKAR2A, SFPQ, BCAS2, RPS18, FLNB, PPIF, SSR1, PUF60, SASS6, ALOX12B, POLDIP2, CLIP1, VDAC3, YWHAQ, C8orf33, SPRR2F, SYPL1, LSM14A, MUC5B, ABCD3, SF1, PPIB, PDXDC1, LDHB, ATP5MG, SERPINA1, TUBAL3, SFN, PSMA2, ACADVL, RPS29, SRRT, PKP2, ZNF207, CDHR3, IMPA2, NHLRC2, TFG, RFT1, PSMD2, CRABP2, HSD17B4, TMEM33, UGDH, SNX2, STAM, HMGA1, KRT3, KRT38, STT3A, KRT8, PRKAR1A, BZW2, PRPF3, AARS2, IARS2, SHMT2, EDF1, ARPC1A, EIF2B4, CCT6A, NFKB1, IDE, TLN1, SARNP, AFAP1L1, CBR1, TCOF1, QARS1, DNAJC13, NDRG2, ACTR2, CIAPIN1, HNRNPM, ACSS3, SEC61B, NEU2, FUBP1, TGM3, PYGL, TMEM167A, ATXN2L, ALDH1A1, DSP, HNRNPD, NDUFA11, TUBA4A, LAMB4, SLC25A13, RPL17, CKAP5, PMVK, KDM2A, TTF2, DDRGK1, TMEM106B, RBBP7, PGAM1, CORO1A, MARF1, TM9SF2, RPL35, FDPS, PRPF8, RBM12B, RPL6, ECM1, PRDX6, HMGN2, PCK2, EIF5, AKAP13, PABPC1, HSPB1, RPL38, TGM5, ADD1, CFAP73, TSLIG3A, VKORC1L1, TMED2, STEAP4, PTDSS1, NDUFS1, MANF, TRMT10C, OSBPL9, KPNA2, ANKRD28, CTPS2, KRT79, RPL26, DEK, FLG, GALK1, SLC67A1, HELZ2, ZC3H7A, CNN2, BCAP31, NNT, FIP1L1, HINT1, S100P, SEPTIN2, ARHGAP35, COPS3, ELAVL1, HELZ, PRMT1, BZW1, PSMG1, SNTB1, CST6, KRT13, PLD3, PPP1CC, KRT14, TMEM43, SLC35B2, TOP1, SNRPF, PLCG1, XYLB, RPS9, TRA2A, HNMT, DHX16, NUP214, SDR16C5, ASNS, NCBP1, TXN, YTHDF1, HRNR, VAPA, STAU2, DCTN2, PYCR1, LSM1, ACTR3, SON, RNPS1, RPS3A, RPL23, XRN1, UQCR10, FAF2, ANKHD1, ASPRV1, AGL, CSRP1, ARAF, RBM47, ABCF1, CTSG, HNRNPH3, RPS13, PREP, VPS4B, EIF3E, NUDC, WNK1, PMM2, NIBAN2, PRPF40A, DHX30, RPL12, FARSA, USP24, BLOC1S2, EZR, ATP6V1B2, TXNDC17, NSFL1C, ALAD, ATP1B3, FKBP3, SEC11A, PRPF19, WDR12, UFL1, TPD52L2, YTHDC2, NOP56, DEGS1, TRIM28, COMT, SLC25A6, AARS1, PUM1, CYP51A1, APOH, ZNF326, GSR, NPC2, WDR1, KPNA6, DLD, IL36G, DUSP14, IGF2BP1, ATP5PB, ATL3, ERH, NEK9, PON2, CAPZA2, A1CF, S100A2, NCAPG, STOML2, NAT10, YTHDF3, CLIC1, SRP14, TMPO, FKBP11, BUB3, ACAD9, PIR, HINT2, MOGS, TTLL12, RPL11, COG2, AFG3L2, ACAT2, GIGYF1, CKM, CTSB, NDUFA8, SNRPC, ATP5F1A, S100A16, NEDD4L, HM13, DNAJA3, HBS1L, KLK10, FAM120A, ZNF598, KRT86, HSPD1, KRT5, ACTG1, SEC22B, MKI67, PARP1, SRSF10, PCMT1, UBXN1, DYNC1I2, RAB8A, MTCH2, FADS2, NUDT21, GOLGB1, KIF21A, TPP2, ATP12A, EFL1, ADSS2, SMC2, SEC24D, AKAP1, PNPT1, ASAH1, ANXA3, SERPINB1, EHD1, ERAP1, MPDU1, HGS, RPL13A, TM9SF1, AIMP1, SCCPDH, CNN3, ZCCHC3, RHOC, ARHGAP5, SSRP1, MCM2, SEPTIN9, TBCB, CLPX, DDB1, SELENOI, PRPS1, ADH5, CELF1, CST3, ADSL, NAP1L4, S100A10, MYH4, RPS15A, HSP90AB1, RAB13, HMGB2, RANBP1, SCD, RBM6, SNX9, BTF3, TUBB6, PYGB, RPS11, SEH1L, RPS2, IMPDH2, MDH2, PSMB4, PDPR, RPL9, CNDP2, AP1S1, AHNAK, LSG1, PSMD11, TBL3, CNOT2, LSM6, KRT23, MARS1, BAG2, GC, SERPINB3, DHX9, SRSF3, NAPA, RALY, SUPV3L1, DBNL, CAP1, FASN, ELP3, NCKAP5L, DKC1, RPL29, LYZ, TMEM39A, CRELD2, A2M, ERP44, PFKL, EIF3I, GSS, RTN4, VPS4A, HADHB, GOT2, PSMA3, G3BP1, MYO1B, TDRD3, CBX3, SMG6, PPIL3, RPS23, PYCR2, RNH1, WTAP, ATP6V1A, CALML3, PSMA1, ATP5PO, EIF4A1, H3C1, HAL, COL1A1, FKBP4, PRMT5, SF3A1, DIS3, OSBPL8, MATR3, ZC3H15, CDK1, UNC45A, HSPBP1, LUC7L2, GIPC1, NEDD8, U2AF1L4, AGMAT, LPP, ME1, RARS1, RBBP4, PDIA3, SEC23A, NCEH1, CDC5L, SEC63, STX7, SMG7, RAB32, RBM26, TES, ASCC3, RCC2, ATP2A2, DDX17, PREB, TMX1, DDX42, BKGD, MCM4, SEMG2, EIF3M, ADISSP, PPP2R1A, SUB1, PA2G4, EIF2A, NOP2, TIA1, PRMT3, HIGD1A, SERPINB5, EEF1D, CRMP1, SPRR2A, KRT85, FABP5, SCGB2A2, CALD1, COX7A2, SBSN, KRT1, CST4, ACTN2, FN1, GLUD1, DHX29, ERC1, AHSA1, HNRNPR, DBN1, SAFB, ESD, ELOVL1, HAT1, PGAM4, UTRN, PDLIM1, EIF2AK2, NAP1L1, PCBP1, MYH1, ARG1, CNOT4, PSMC3, PSMC6, ALOX15B, PPP1CB, RRM2, COASY, CAPZA1, PDE4DIP, SNX1, IPO7, SRPRA, DDAH1, ZC3H18, FLII, SHMT1, AMY1A, CNOT1, ALDH1A3, MPO, AP2A1, TPR, VAPB, EFTUD2, TJP2, UBE2K, CLASP2, UBAP2L, PSMA6, SRRM2, CMPK1, TUBB8B, CAND1, EBNA1BP2, SPECC1L, SUGT1, RAB18, GLOD4, EIF4E, NLE1, DYNC1LI1, EIF4A3, PRR4, NMT1, PABPC1L2A, HNRNPL, PSMA4, GSN, CTSV, PSMC2, CNOT9, SUGP2, APOBEC3F, GRHPR, PSAP, NDUFA13, NPEPPS, G6PD, VBP1, TMED9, KTN1, MTHFD1L, WNT1, PLEC, MEX3A, CDC42, EIF4B, USP9X, FLG2, GGCT, MYDGF, ACAA2, H1-1, DMBT1, LSM7, CORO1B, RPS27A, RPIA, SF3B6, SUMO2, PSMC4, SSR3, ACTN4, TM9SF4, CGN, PGD, HNRNPU, P4HB, PEG10, ARF4, PPFIA1, VARS1, SRSF9, S100A11, STRN3, PPIA, SGCE, SMC4, RPL24, HSPA4L, NONO, FNDC3A, MAPRE1, HACD3, CCT2, NPM1, KNDC1, DTX3L, DDX20, GBA1, SHFL, LAMP1, FNDC3B, ARL1, TMED5, TRIP10, ESYT1, FBL, S100A8, GLS, RAB43, ISL1, NRAP, WDR35, PARP12, NUP205, EIF3D, H2AC21, SLC25A11, PHB1, KRT4, AIG1, PRDX2, ZC3HAV1, SESN2, LAMA1, PDHA1, UBE2L3, CCNK, HNRNPC, PAFAH1B1, GPD2, FERMT2, SMARCC1, FEN1, RABGAP1L, HTT, SRSF7, LCN2, EIF1AX, ACADM, ZNF638, CYB5R3, CALML5, RPS28, TIAL1, CCT3, UPF2, NQO1, SERBP1, SPCS3, DNMT1, RPL18, PURA, ABCE1, PSMB1, KIF2A, RPL36A, ZC3HAV1L, MLEC, TXN2, HECTD1, HDLBP, PRRC2A, OTUB1, EIF6, AMPD2, MCM7, CST1, RPS25, ZW10, EIF3B, EIF3G, RPL37A, EEF1A1, RBM14, FAU, MKRN2, RAN, PZP, CARM1, H1-2, RBM25, FABP1, EPPK1, PIK3CG, TRUB1, LARP1, MYH9, FXR2, SUPT5H, MT-CO2, ARHGEF1, CCT5, PPIH, DNM1L, TWF1, COG3, INF2, TMX2, RPS4X, PTCD3, ARPC4, RANGAP1, CLINT1, LSM2, LSM14B, MSMO1, LBR, YWHAG, RPL28, EIF2S2, SQSTM1, KRT40, PABPN1, PSMD5, SPATS2, SLC37A4, HNRNPA1L2, UBR4, PSAPL1, RHBDD2, EIF5A, NSUN2, MAP1B, GAPVD1, CFAP99, AIMP2, DERL2, SEMG1, DTYMK, PRSS1, OPRPN, MTHFD1, DERL1, NIPSNAP1, LCN1, RAB3GAP1, KIF2C, TRIM26, LNPK, RPS7, DCP1A, HSPH1, ACO2, DDX6, SART1, OAS3, PUM2, RPS15, IDH3A, PRSS3, TNPO3, ATXN10, POR, YWHAZ, DOCK7, GRK2, RCC1, SDR9C7, AGO1, AK1, OSTC, ELOF1, UBQLN1, NFXL1, AHCYL1, TAGLN2, LPCAT3, DAZAP1, VAC14, SAP18, PPFIA4, ZMPSTE24, API5, OTUD4, RPL7, APOB, RPN2, GCN1, TFRC, PQBP1, CDA, PSMD12, CPSF3, RUVBL2, MBOAT7, NACA, SRSF11, RBM39, NIT2, GLB1, COPB1, TUBB, YWHAH, DAD1, TOMM40, NUP160, RBMXL2, RAB21, KRT17, CCDC86, XRCC6, DDX46, DUSP9, NOLC1, YARS2, DLST, NDC1, RPL8, CTPS1, ERO1A, HLA-A, BPIFB1, HNRNPAB, KRT34, PAWR, CCNB1, PDCD11, TPI1, DUSP3, PSMB7, APOD, KRT2, KPRP, DARS1, YOD1, SYAP1, USP39, NADK2, PSMD13, AKAP8, PTGR1, XRN2, ELMOD2, MBNL1, HNRNPA3, MT-ND1, JAGN1, CNOT3, RPLP2, CARHSP1, MYH10, RPL14, CPNE2, DHRS7, COPE, RPS27L, SF3A2, LMAN1, UMPS, RPS17, PRPF6, CHMP4B, ECH1, SH3RF3, ATP5ME, LSM4, CASP14, VKORC1, LHFPL2, PSMB3, TSLIG3B, UACA, PSMB5, RAB8B, PATL1, RPL31, POF1B, COPG1, MTAP, XPO1, AHCY, SNRNP70, PALLD, TXNDC5, PCBP3, NCOA5, SCGB1D2, RPA1, CSTF3, PTBP3, RPLP0, FASTKD4, EPHX3, FARSB, AP1B1, SEC24C, PIGR, FCGBP, HMOX1, YWHAE, SEC23B, KHSRP, TCN1, PPP6C, METAP2, APMAP, TBCA, HSPA6, POM121, TAX1BP1, PCYOX1, TST, MCM6, ADAR, DNAJB11, KRT36, HEXB, HSPA5, PGM1, MCTS1, TGM1, DIAPH1, FMR1, CKB, FAHD1, LRRC47, SARS1, TXLNG, UFM1, SNRPD3, PDAP1, HNRNPUL1, BLMH, HNRNPA0, HUWE1, TXNRD1, KRT7, CENPE, PSMD6, CCT7, NOL11, ARPC2, FGB, ROCK2, ANP32E, APEX1, ANXA7, TUBA1C, CDSN, RPL30, DHX36, BLVRA, RPS16, DDX39A, RAB5C, PRKD3, DSC3, GYS1, SNU13, DCP1B, GRPEL1, TRAP1, HPX, SPTLC1, PLAA, EXOC1, AHCYL2, RRP12, MRPL40, SERPINB4, KRT84, CSE1L, CCT8, SYNCRIP, LGALS7, LMNB1, HADHA, HSD17B10, MSI2, UBXN4, KRT77, NFX1, PIN1, TPM2, PSPC1, UCHL1, SPTBN1, CAPZB, PNMA3, CCS, SMU1, G3BP2, SEPTIN11, GSDMA, EIF4A2, PLS3, URB1, PLA2G4E, RPL7A, HSPE1, PIGU, IDH2, GGH, NUP35, CNBP, DCXR, EEF1E1, ATG3, DNAJA1, MYO6, MYO1E, MYL11, PKP1, NARS1, TPM4, VIRMA, SEC31A, DDX23, ACTA1, CAPN7, PARP14, KRT80, ALB, KRT6A, ACP1, KRT74, RPS12, TMED4, NSDHL, SKIC3, CTSH, SMG5, SOD2, HACL2, PRPH, MAOB, LAP3, CRYAB, SRP68, FUBP3, CTNNA1, DERPC, DBI, KRT6B, EBP, CPSF2, PTPN23, CHORDC1, NOB1, CKAP4, SPRR1B, HMGB1, YLPM1, NUFIP2, RC3H2, VASP, MTREX, PSMA5, ZC3H7B, GDI1, RPS8, SNRPA, AKR1C3, UBAP2, PDIA6, CCDC47, GM2A, TUT7, TANGO6, VPS35, COX5B, TMED10, MACROH2A1, KPNB1, ACACA, ACOT7, ALDH1B1, MYBBP1A, SLC25A3, PRRC2C, GNB2, EI24, EIF2S3, SLC16A1, SRSF1, ATP13A1, GLO1, GMPS, ARG2, SRSF6, STS, GPNMB, USP10, COPB2, FSCN1, MTTP, PTPRA, CROCC2, TRIP4, SRC, ABHD10, TMEM205, VTN, CPA4, MAGEB2, LIN28B, S100A9, EPRS1, LMNA, ARHGEF40, SAFB2, PDCD6, TUBB2A, KHDRBS1, EIF3A, LARS1, POLR2B, GSTO1, TOMM34, HDAC2, CDK2, GAPDH, RPL21, CAMSAP3, TGM2, EPB41L2, PHLDB2, MAST4, GNG12, HNRNPA1, IDH1, GSTP1, ZG16B, WARS1, ATP13A3, U2SURP, PTBP1, ELOVL5, KRT9, SF3B1, SRP9, LIN7C, A2ML1, CCT4, TRAM1, PSMD10, TCERG1, APOA1, DDX39B, CKAP2, ACIN1, KRT10, PCCB, ARF6, DHCR24, DDX1, ETFB, KIAA1586, ENAH, KLK7, LGALSL, CLUH, CAP2, OXSR1, SLC3A2, EIF3K, CD2AP, CERS2, ARPC3, MCM5, PFKM, DSC1, KRT32, PPHLN1, AARSD1, CNOT12, DNAJB1, CALR, ANXA5, TALDO1, SORBS3, KIF5C, JCHAIN, ERLIN2, FADS1, PCCA, APEH, YARS1, NUP155, CSPP1, PRXL2A, COPA, GFM1, TAF15, ATP6V0D1, PDLIM5, CAPN1, RPS26, NUCLEOLIN, SRPRB, LARP4B, SCGB1D1, TPRG1, EIF3L, USO1, ALDH9A1, TOP3A, MYH6, LIMS1, DNAJA2, UPF1, CTSA, ECPAS, G6PC3, RPL10, RPS10, JUP, CAST, HSD17B12, ZYX, ATP6V1E1, DDX5, APPL1, SH3GL1, KLC1, PARP9, SLIRP, AGFG1, BCLAF1, CIT, SUCLG1, ACAT1, SRSF5, RO60, ST13, RPLP1, ARHGDIA, EIF4H, PSMC5, LARP4, H1-5, HBB, EDC4, DOCK4, TMED7, HSPA4, FDFT1, RPL4, PPP1CA, HCFC1, PAFAH1B2, NUGGC, STT3B, MT-ND5, RCE1, CS, TWNK, CLTA, VTA1, PDCD6IP, ARHGEF2, YIPF5, NDUFV2, PAK4, PABPC4, RPS27, DSG2, GTPBP1, EIF1, TNPO1, CCDC124, CPSF7, GPI, MIF, AHSG, FH, HSDL2, EMG1, RAB14, ATIC, DSTN, ARPC1B, CAPRIN1, UBE2N, LDHC, PHGDH, RPL5, SNRPB2, MGST1, RANBP2, EIF3J, ACSL3, PPA1, PKN2, PAICS, GORASP2, GDA, MYO18A, ACSF2, KARS1, RPL23A, PSMD14, MADD, C1orf122, STIP1, SEC16A, SNRPB, TCP1, AP1G1, KNG1, ACAA1, CPNE3, EIF4G3, STAM2, MRPL16, EXOSC3, PDCD10, ATP5MF, RAC1, TECR, KRT82, RPN1, AKR1C2, SND1, ALDH3A2, EIF2S1, FOCAD, RPL22, SAR1A, ELP1, CACYBP, HSPA8, CHCHD3, TMEM147, FKBP8, GOLT1B, DDX47, SEC13, HARS1, ILF2, TRIM25, SSR4, GBF1, SLC35E1, PFDN2, IPO4, TMEM109, NLRX1, RAD50, SLC16A3, PFDN1, TCAF1, GOT1, GSPT1, NCKAP1, TARDBP, KRT71, HP, NHERF1, RPL27A, KRT25, CYB561D2, NSF, APRT, SACK1H, SCFD1, SF3B2, ACP7, VIL1, EXOSC10, PSMD1, PMPCA, PIP, DMRT1, RBM12, H1-4, ANXA1, POM121L2, ATP5F1C, ACTN1, TM9SF3, CRYZ, HEPHL1, RAB6A, KRT78, AP3M1, BSG, BOLA3, NAMPT, SART3, TRIM71, DCD, IVL, CPNE1, GDPD3, KRT33B, CIRBP, NPM3, EEF1G, RPS3, RRM1, TOPBP1, DDX3X, SEC24A, RNF214, RPL32, ANXA4, LMAN2, NME1, CYC1, NCCRP1, LSM12, SPTBN2, SERPINH1, LGALS3, UQCRC1, SEC61A1, VDAC1, GBE1, SPATS2L, ZNFX1, CBX5, SMG1, ANXA6, KLHDC8A, MTPN, HDGF, PEBP1, SERPINA9, GNB1, MT-ND4, YTHDF2, HSP90B1, SFXN1, HLA-DRA, CORO1C, SLC75A1, GLG1, ARCN1, RPS6KA3, TCHH, H1-3, PTPN1, SAMM50, MCCC2, PDIA4, DTD1, DDOST, TMEM214, SRRM1, CNPY2, MYH2, CTTN, IMPA1, SCGB2A1, EIF4G2, AKR1C1, RUVBL1, VAT1, WDR77, SURF4, TRIM29, CAGE1, IL36RN, PHB2, TKT, MMS19, PGK1, CDC37, SUPT16H, RPL18A, DPP3, UBE2M, HNRNPA2B1, SELENBP1, COX4I1, CSNK1A1, EIF5B, PSMB2, RAB1A, SCYL1, CMAS, IMMT, MAL2, METAP1, RAB1B, SNX5, LCP1, EDC3, CCDC158, GIGYF2, RHOA, RPS14, ACTN3, NCAPH, HSD17B11, VCL, PNN, CAD, NUMA1, AZGP1, LDHA, SNRNP200, NCAPD2, EIF4G1, SERPINB7, PRKDC, KRT35, SOD1, SSBP1, COX5A, OSBP, PSAT1, MYCBP2, ATP1A1, AP1M1, SLC2A1, MAP3K7, LTA4H, TUBB3, PARK7, FLNC, TBL2, WBP11, PRDX3, SPRR2D, TLN2, SLC25A5, GEMIN5, RACK1, STMN1, RNASE7, RPL36AL, IGF2R, PIK3R4, RAB7A, PSMF1, NOP58, HNRNPDL, MTDH, KEAP1, RPS6, H1-0, ENO3, PCBP2, TMPPE, DDX50, COL1A2, DCP2, NME2, DSG1, GNL3, SRSF2, PTGES3, TMSB10, TUFM, STRAP, HMGN1, ADGRG4, CKMT1A, SNRPA1, TRMT112, SMG8, ACTB, KRT6C, ASPH, FGA, ACTC1, PLOD1, RAB10, FASTKD2, TRA2B, PICALM, UPF3B, TXNL1, RAB2A, ATP6V0A1, CPOX, CANX, CFL1, ATP6V1H, H1-10, STAT1, PLBD1, AP3D1, TOLLIP, RDX, U2AF2, EEA1, OSBPL11, DIP2B, RCN2, POTEE, GANAB, VPS13C, GART, NDUFS3, RAB3B, GNL1, PPIG, RPL10A, RSL1D1, RTCB, PMPCB, LAMC1, EWSR1, CSK, NUCB2, LRRC59, EVPL, SRI, FKBP1A, CPS1, BPIFA1, AIFM1, SPCS2, CLIP2, RPS20, GLRX3, ADIPOQ, FXR1, SMS, COL6A3, CP, ENO1, SYMPK, USP5, TPP1, KRT19, CARS1, GOLGA4, ACOX1, HSPA9, KRT76, RPL19, CALCOCO2, IGF2BP3, SLC7A5, EEF1B2, SORD, ACTR1A, TNS3, GRSF1, NUBPL, PDCD5, TREX2, EIF4ENIF1, KRT28, VPS26A, TOP2A, SCAMP3, EGLN1, FUS, SHTN1, EIF3C, ATL2, RPS5, PRDX5, SUCLA2, UBE2V1, KIF13B, PRP4K, H2BC18, HNRNPH1, PSMB6, PAK2, GMFB, TYMP, CREG1, CDH2, FBLL1, SETD3, EGFR, RPSA, C1QBP, AKR1A1, EEF2, IDI1, HNRNPF, PAIP1, CORO7, CTNND1, KRT16, TOM1, PRKACA, ATXN2, RASAL3, RRBP1, EML4, AGMO, RPS19, KNTC1, KRT18, THRAP3, TF, AKAP8L, M6PR, PRKRA, TXLNA, TUBB4B, LUC7L, QKI, IGF2BP2, HACD2, THOC2, CDH16, MGST2, BPIFA2, KRT31, OLA1, CAT, STAU1, MCM3, EVX2, NUP133, DHX15, CYGB, SLC39A14, SERPINA3, PTPN11, TBK1, YBX3, DNM2, DYNLL1, B2M, LSM3, RBMS1, MED19, SMC1A, MOV10, TRIM56, LACTB2, DPYSL2, SERPINB12, LASP1, EPS8L2, SEPTIN10, PITPNB, AGR2, LRRC15, PSMA7, MYL6, LY6G6C, CLU, ARPC5, EXOC8, CCAR2, ACADSB, RPL15, AFDN, SPTAN1, VDAC2, PDLIM7, ATAD3A, CEP131, ROCK1, PLA2G4B, IARS1, CSTF1, PUS1, UBA1, HDAC6, MPST, NUP210, CIP2A, CTSD, ALDOA, DLAT, SNW1, SERPINB2, PCM1, TTC34, PFN1, ACOT9, POLDIP3, SOAT1, ETF1, RPS21, KRT75, MCCC1, PSMD3, FLNA, TPD52, SSB, IQGAP2, AGPS, SRP72, PKM, RPAP3, RBM3, CPSF6, SMN1, PRRC2B, HMGCS1, EIF3H, ILF3, SLTM, MAP3K20, SMC3, RPL35A, KPLCE, S100A14, CYCS, ACSL4, KRT83, TMEM263, SEPTIN7, RSU1, KRT72, FGG, KIF5B, HP1BP3, HBA1, ACP3, NASP, CDV3, VPS36, PHOX2B, IQGAP1, PURB, LETM1, PKP3, MAGOH, MDH1, ALDH7A1, TJP1, OAT, CASK, PRDX1, DNAJC7, HNRNPH2, RDH12, NIN, RPS24, TOP3B, KRT81, CDK5RAP3, GFPT1, HNRNPUL2, DDX21, VWA8, ANXA11, YBX1, YWHAB, GTF2I, ALDH18A1, YIF1A, PSMD8, DCTN1, TIMM13, KRT15, UQCRC2, AAAS, XRCC5, ERP29, ALOXE3, ACLY, TFAM, TPM3, CRKL, CSTF2, DYNC1H1, LYPLA1, NUTF2, MIA3, CHERP, LRRC40, HYOU1, AP2B1, KRT33A, TTR, NEDD4, ARFGAP2, MED14, PCNA, EIF3F, CTNNB1, TSFM, UAP1L1, KRT24, LUC7L3, IPO5, ANXA2, RAB24, ATP2B1, HSP90AA1, RTRAF, KRT39, NUP93, NUDT5, DHCR7, TDRD15, ETFA, PDHB, RBMX, LORICRIN, QPCT, STOM, ARHGAP1, GDI2, ISOC1, MAPK1, YIF1B, ECI1, DHX57, SNRPE, KIF1C, DHH, TFCP2, C3, PELO, TMEM115, KPNA3, NUP107, MAP4, KRT73, ECHS1, RBM4, LCLAT1, MT-ATP6, PNP, SLC25A10, LRPPRC, DRG1, PPP1R12A, ALKBH8, AGO2, AP3B1, SF3B3, RBM8A, CLTC, PIK3R2, LRCH3, MSI1, PACSIN2, RPL13, SF3B4, LACRT, AK2, DECR1, GEMIN4, ATP5F1B, MAP1S, PC, NDUFB5, THOC6, AIP, CSDE1, SNRPD1, CTNNBL1

Column: media-2.xlsx-N_RNA_vs_Scr_24H-Gene
Caption: and thus was comprised of proteins with a t-test statistic of >2.78 (Figure 2A, **Supplementary Table 2**)
Genes (2006): DAD1, DSG2, ATP1A1, TCP1, STEAP4, ACOT9, BZW2, RPLP0, COPB2, ATAD3A, ARHGAP5, RAB8B, SPCS2, AKR1A1, FUBP1, KRT33A, CWC15, EDC3, PLBD1, DMBT1, TPI1, VCL, PREB, XYLB, CSDE1, MT-ND4, TTLL12, ARPC2, HSPB1, CALML3, PLAA, MSLN, GPNMB, CTSG, PHPT1, ATP6V1H, MAGOH, IGLL5, ACAP2, EIF4A2, CTSB, GOLGB1, ARPC3, WNK1, ACP7, FAU, LGALSL, FADS2, AKAP8L, SCGB2A1, RPN1, IVL, PDAP1, SQSTM1, PON2, PRDX3, HSPA8, ALKBH8, TSLIG3B, ARFGAP2, TGM5, COPZ1, AKR1C2, SPTBN1, CPSF6, UPF1, GSPT1, YBX1, NOP56, MACROH2A1, HDLBP, FERMT2, HSD17B4, TRIP4, CTSV, PPP1CA, UNC45A, AIG1, DEK, HSPE1, CDV3, GDA, SHTN1, CALML5, FKBP11, FUBP3, NAP1L4, FABP1, LMAN1, ESYT1, SERBP1, RPS3, NEK9, RPSA, CCNB1, MCCC2, NUDT5, MYH9, MBOAT7, MVK, SH3RF3, IDH3A, RBMX, HRNR, LORICRIN, HNRNPA2B1, CLPX, CST3, EML4, SEC61A1, RPL35, RHOC, ECI1, DNAJB11, ACTR2, EWSR1, BLMH, HCFC1, ATP2B1, RPIA, OTUD4, PCMT1, ADAR, STIP1, ZC3HAV1L, LRPPRC, POLDIP3, LARP4B, RPL9, APOD, SEC24D, SURF4, KPRP, ACIN1, EZR, RPS13, RPL12, PRDX1, SPTAN1, PDLIM7, PRRC2C, SRSF3, SRRM2, THRAP3, ATXN10, NUP107, RAB1B, DECR1, RPS4X, STAU2, MYO6, RPS11, CLASP2, NONO, DNM2, ANXA3, PTPRA, NPLOC4, KIF21A, NAP1L1, MTTP, DLST, VPS26A, SLC67A1, CAP1, PURA, TOMM34, CCDC47, TFAM, TRIP10, GSTP1, A1CF, KRT15, ETF1, SLC37A4, NIN, DHRS7, DNAJA3, SRSF10, ADIPOQ, RPS27L, EIF4G3, ETFB, ATIC, SPRR2D, AHNAK, CPSF3, CRYZ, LRRC47, NFKB1, PDIA4, BAG2, JAGN1, NPEPPS, SESN2, KRT73, TF, EIF4G1, TMED7, RPL22, CORO7, STAM, LSM12, SEC31A, GNL1, PRKACA, GDI2, HNRNPH3, EIF3B, CTNNA1, CSRP1, ATL3, PUS1, GYS1, EIF6, NIPSNAP1, RNASE7, CANX, IL36RN, SERPINB12, EGLN1, PCNA, CNN2, FIP1L1, SMG6, GBA1, KRT72, ABCF3, DHX15, H1-0, PCID2, MTAP, CPA4, AKAP13, BRIX1, MAST4, FASN, DDB1, C1QBP, TRA2A, VTN, PIGR, SF3B4, ATP5F1A, MCM3, SFXN1, DDX39A, H1-10, APEH, ARCN1, TRUB1, SBSN, ARHGEF40, SRI, ANXA2, DSP, CRYAB, RAB2A, RCC2, DDRGK1, LIN7C, FBXO30, PTBP1, CMPK1, TMEM147, VIRMA, CSNK1A1, ATP5ME, ELOF1, TRAM1, VAC14, STT3B, AP1S1, PPFIA4, KRT6B, EIF4G2, SUPT16H, LAMB4, AGMAT, H2AC21, KRT19, SNX1, KRT6A, FNDC3B, TAGLN2, EDF1, HSPD1, PQBP1, DCTN3, RPS27, RALY, ILF2, CYB5R3, ALDH2, ACTA1, VPS35, OSBPL9, PGAM1, HIGD1A, SEMG2, TIMM44, SLC35B2, CKMT1A, RPS6KA3, RPL5, ACOX1, PKM, GRK2, PFN1, EEF1E1, RPS20, HDAC2, RPL29, DDX20, RBMXL2, RPS7, ACAT1, GSS, RPS18, RAB13, HDGF, ATP5PB, ASPH, RPL35A, RPS15A, TRIM71, HSP90B1, QPCT, DHX36, DCP1B, IMPA2, PSMB6, WDR35, NUFIP2, PRR4, CCAR2, TOMM40, COL1A2, ZW10, RBM6, CST1, RBM26, PRRC2B, CNOT9, INPP1, ZG16B, ACTN2, IARS2, PRPF8, SMG8, PAIP1, YARS1, KRT28, ZCCHC3, TNPO3, STRAP, HNRNPH2, KHSRP, VKORC1L1, LPCAT3, NUP205, HADHA, MT-ND5, DCD, SHMT1, TM9SF4, IDH1, PYCR2, FKBP8, VPS4A, FBLL1, COX5B, SERPINB2, DSC1, OXSR1, SNX2, ASPRV1, SRSF11, KRT14, IMMT, SERPINA9, ARAF, PFDN1, MTREX, PUM2, ALOXE3, TPM2, EIF5B, KRT6C, UFM1, SEC24C, DCP1A, SELENOI, ACOT7, ALDOA, CBX5, KTN1, CSPP1, RCN2, SYMPK, TALDO1, ELP1, DPP3, SLTM, RPL18, ANP32E, AGPS, TUBA1C, PSMC4, CDC42, PRRC2A, CORO1B, FAHD1, TGM2, TMEM205, MRPL40, KRT35, NRAP, MT-ATP6, ARHGEF1, MEX3A, SNRPD1, SRP14, CNBP, CNOT1, VTA1, MCM6, KRT32, KRT5, AARS2, RPL7, LYZ, MYH2, TFCP2, CPNE3, VBP1, ELMOD2, CGN, EEF1B2, THOC2, ACTR3, ELAVL1, NOP2, SCYL1, RAB1A, SEC63, CNOT2, MAPRE1, G3BP1, CTNNB1, PDCD10, DNAJC7, LDHA, NACA, RPS21, ARF4, USP9X, VAPB, SARS1, HACL2, RPN2, HSPA4, BOLA3, ABCF1, MTHFD1, TMEM33, TUBB4B, PSMG1, PIN1, FXR1, TMEM167A, CAMK2D, ACTN1, PDCD6, PRKDC, SPECC1L, CIP2A, RPS9, DIP2B, HSDL2, FN1, PEBP1, PRP4K, TMPPE, AZGP1, LSM1, CD2AP, ERP29, CPOX, NDC1, SULT2B1, KRT76, RDH12, GIGYF2, S100P, RPL27A, KRT18, RPL14, CCT6A, STX7, CTSC, PELO, VDAC3, CENPE, ELP3, S100A9, AP3D1, HGS, HNRNPF, TNS3, ARHGAP35, MYH6, KIF2A, UBR4, RANBP2, FKBP4, KRT84, SFN, PGD, LCN2, SUCLA2, ATP12A, USP5, FH, PC, HELZ2, EIF3A, PABPC1, NDUFB5, FNDC3A, PDCD6IP, CARM1, SCCPDH, PYGB, SUPV3L1, DUSP3, GIGYF1, CKAP5, CTSA, UMPS, CREG1, USP24, ACACA, EIF2S3, TMED5, TRIM29, CAMSAP3, DERL2, SEC23A, CBX3, HUWE1, PZP, ACTN3, OAS3, ERAP1, KRT23, TMED10, PKP3, CAGE1, NLE1, PYCR1, SYNCRIP, RRP12, RCE1, ADSS2, U2AF2, JUP, CLIC1, KRT1, DEGS1, PPP1R12A, ARHGDIA, PSMB1, PSMA5, FARSB, PSPC1, CIT, URB1, H1-3, EPPK1, EPS15L1, TDRD3, PSMA3, BSG, DNAJA2, HNMT, KRT9, SLC75A1, PARP9, FGG, ACAD9, OLA1, AKAP1, DHH, HSPBP1, CAND1, SPCS3, ZC3H7A, HMGCS1, ARL1, GNB2, CCDC158, GRHPR, BRPF1, KPNA3, KRT79, NUP210, VDAC2, BPNT1, TXLNG, CNPY2, VKORC1, SAFB2, EIF3J, MTCH2, HDAC6, RPL11, KDM2A, DRG1, ANXA7, ILF3, DCP2, MTPN, SYAP1, PICALM, APRT, SEC14L1, CSK, CENPV, SARNP, ATP2A2, MDH1, CRABP2, DUSP14, YWHAG, GPI, NCBP1, ACAA1, MYDGF, PSMB7, OSBPL11, DNAJA1, PSMC1, CYP51A1, RSU1, PSMC3, RBM12B, HARS1, CALD1, SF3B2, NNT, ZNF598, TUT7, LSM14B, GBE1, PIR, SUMO2, EIF4A1, HM13, PSMC5, KRT10, KLHDC8A, GSDMA, DTX3L, RAB7A, ZC3H18, PPIA, NCAPG, IST1, TGM1, NIBAN2, CAPN1, FEN1, EVX2, SF3A1, ZC3H15, GFM1, TJP2, KRT82, SPRR2A, METAP2, COL6A3, ME1, SAR1A, KRT25, SRSF6, CDH16, TXLNA, FLNB, FUS, UTRN, RBM25, HP, CRB1, RPL36AL, NDUFS3, CHERP, RPS26, HADHB, AIP, SLIRP, WTAP, SPRR2G, RDX, GLRX3, TMPO, S100A10, B2M, CASK, EIF2B4, EVPL, TMEM109, DHCR7, DSTN, RPL28, COPE, KPNA2, ANXA11, OSTC, TPD52, VAPA, GM2A, NPM1, CCDC86, H1-4, RNF214, RPL7A, AAAS, DNAJC13, KIF2C, ACSF2, HECTD1, PTGR1, DCXR, SACM1L, PCM1, GOT1, GLB1, RPS15, DTYMK, EDC4, ERC1, VPS36, MAOB, GRPEL1, NLRX1, MAGEB2, XRCC6, SOAT1, MCM2, ATP5MF, DBNL, VPS4B, SNRPA1, NAMPT, PARP14, PTPN11, UACA, CALR, PPIG, NDUFA10, LCN1, LRRC15, GTPBP1, TIMM13, P4HB, VPS13C, ARG1, BUB3, SLC25A13, IDH2, TPP2, TJP1, H3C1, CACYBP, TANGO6, HNRNPA0, DSC3, NEU2, TES, SEPTIN11, WARS1, FDFT1, POLDIP2, NUDC, RPL10, ASAH1, OTUB1, ATP5PO, UBE2O, IPO5, DDOST, LAP3, CNDP2, SRSF9, SMC1A, EIF2A, ASCC3, HEXB, SMC4, ADGRG4, PLD3, ZYX, CHORDC1, MACF1, LGALS7, PLA2G4E, SART1, LMAN2, VDAC1, RPS28, DYNC1LI1, PDIA6, GALK1, SERPINA12, EIF3F, MANF, PRSS1, AGO2, GARS1, TM9SF1, SNTB1, EEF1G, KNG1, AGL, PSMA7, TXN, OAT, SEPTIN10, LUC7L2, DDX39B, SF3A2, SLC3A2, ELOVL5, CKAP4, RSL1D1, DYNC1H1, PRPF6, RRBP1, CASP14, GOLGA4, TOP2A, FADS1, SGCE, SFPQ, PSMB4, RABGAP1L, NCKAP5L, KNTC1, ST13, ETFA, ESD, TOM1, PDIA3, RPS17, ACAT2, PSMD12, EEF1D, GAPVD1, LBR, PSMB5, SF3B6, RUVBL2, PDCD5, SLC1A5, ANXA1, TCHH, MT-ND1, NAPA, UFL1, PRMT5, FAM120A, RPS5, PAK2, TUBB6, CLINT1, RPLP2, NUDT21, RBM3, RPL24, IGF2BP2, DLD, CRMP1, YWHAB, RPL19, ECM1, AIFM1, RPA1, LARP4, PCBP2, FLNA, LRRC40, ZC3H7B, ERH, SMC2, RRM1, AMY1A, PNPT1, ATL2, RPS12, MED14, PRPF40A, GNL3, NPR2, SEC22B, ARHGAP1, DCTN1, HNRNPC, HNRNPD, PNN, HAL, IDE, PSMA6, TST, ARPC5, HSD17B10, IPO7, ECPAS, RAB32, KRT17, VCP, HINT2, TPM4, TUBAL3, PIK3CG, S100A16, A2ML1, SERPINB4, DDX42, RARS1, SNX9, LHFPL2, GNB1, GDI1, RPL23A, THOC6, RPS6, TPD52L2, UQCR10, SCFD1, TFRC, ARPC1B, CCDC124, DDX1, PRPH, SRSF5, TMEM43, ACSS3, SERPINB5, PABPC1L2A, RPS23, DBN1, SHMT2, SERPINA1, AK1, NADK2, ALOX12B, TRANK1, ADISSP, KRT40, LUC7L, SND1, NME1, PYGL, WBP11, PPP6C, KPLCE, DNM1L, SERPINB1, NCAPD2, PABPC4, HELZ, G6PC3, S100A8, G6PD, SRC, ANKRD28, TXN2, BKGD, DHX30, SART3, TRMT112, NUCB2, GRWD1, PTK2, CKAP2, SLC25A10, PSMD2, ECH1, GAPDH, NCOA5, TOLLIP, MED19, CDK5RAP3, TCAF1, SMG7, PUM1, PSMD1, SAP18, MKRN2, KRT77, CYFIP1, PLEKHA5, AMPD2, NFXL1, DHX16, HNRNPDL, APEX1, ERO1A, SNRPD2, ANXA6, PHB1, NUP93, SKIC3, PRPF38A, GGCT, HMOX1, UBXN4, POR, API5, KRT8, PLCG1, IGF2BP3, PRSS3, ANKHD1, FCGBP, EIF3K, NUP160, RPL26, UBE2N, NEDD4L, MOV10, RAN, YTHDF3, TRAP1, XPOT, BLOC1S2, GPD2, SF3B3, MRPS17, RNH1, OSBP, TMEM39A, LASP1, VARS1, MAPK1, CCS, H1-2, EI24, LARP1, AHCY, FKBP1A, KRT13, AGR2, PAFAH1B1, GRSF1, TWF1, RAB5C, FASTKD2, NARS1, CBR1, NDUFA11, CDA, COMT, TARDBP, HEPHL1, NOLC1, ABCE1, HNRNPK, SAMM50, TUBB2A, RBM39, IL36G, EIF3L, LSG1, KEAP1, RUVBL1, MPO, CAPN7, BCAP31, TBCB, ARFGAP1, CDK1, SEC61B, PSMD3, SMC3, GANAB, SF3A3, SUGT1, SAFB, EIF4ENIF1, RPS14, RAD50, TXNDC17, WDR77, KRT16, EIF4B, HMGA1, PCK2, IFT25, SERPINB3, ACADVL, KLC2, TBL2, EPS8L2, CEPT1, HP1BP3, MTHFD1L, TMEM115, KRT83, PPFIA1, PKP1, PRMT3, PHLDB2, ISL1, PHGDH, MYL11, ZNF638, SUB1, NCCRP1, ACTR1A, GFPT1, SLC16A1, KIF1C, KARS1, G3BP2, ACTB, SHFL, UBE2V1, ATP5F1C, RCC1, EIF3M, SNRPC, BOLA2, SMS, ACTG1, ALAD, GEMIN5, CNN3, KIAA1586, PMPCB, YIF1A, HNRNPAB, UAP1L1, CLUH, H2BC18, AARSD1, ARF5, QKI, SEC11A, CKM, CORO1A, RBM12, HSPA9, PAFAH1B2, RPL31, H1-1, KRT86, EPHX3, DERPC, BPIFB2, CAP2, NSDHL, PCCA, RPAP3, HACD3, CTSD, PGM1, KRT34, UBE2L3, KRT4, MCM7, TMED4, ACO2, SERPINA3, AHSG, PSMA2, GTF2I, DYNLRB1, YWHAE, ATP6V0D1, FLG, SNRPB, HTT, ACAA2, UBQLN1, ECHS1, CAD, SLC2A1, SSB, PSMD6, TMX1, SNRNP70, AP1G1, SKIC8, LSM2, SOD1, TYMP, WDR12, CNOT12, RBM47, AGO1, PFKL, HNRNPUL1, EFTUD2, SF3B1, CFAP73, TMED2, KRT78, C3, YIPF5, A2M, ALYREF, HNRNPUL2, EBP, RPS24, EIF4E, MSI2, SORD, ZNFX1, NDRG2, PGK1, TECR, ALDH7A1, CLTA, AHCYL2, PUF60, CNOT3, SEPTIN7, XPO1, NPM3, RPL30, TMX2, CAPZB, CDH2, PTPN1, RANGAP1, CTPS1, BPIFA1, GSR, TRIM28, GLUL, ACP1, SCAMP3, ACADM, YLPM1, NCAPH, MLEC, PRKRA, RTRAF, AGMO, CATSPERD, MSMO1, USO1, STAM2, AHSA1, DDX21, HBB, IMPDH2, RPL4, GLO1, COG2, KRT39, GSPT2, CP, RAB24, UBAP2, LNPK, USP10, SACK1H, AGFG2, CAPZA1, SSBP1, SRRM1, SON, SEPTIN9, LDHB, COPA, DDX5, MARS1, TOP3A, UGDH, PACSIN2, TXNL1, BTF3, KRT85, EIF1, SLC25A6, CTPS2, HSD17B11, RPL32, TLN2, HBS1L, GSTO1, HLA-A, PPHLN1, IQGAP1, POTEE, PSMB3, MAL2, TIAL1, SPRR2F, UCHL1, NIT2, DARS1, NME2, PSMF1, OPRPN, STRN3, HPX, AFAP1L1, FSCN1, CELF1, NUTF2, TM9SF2, RDH11, LACRT, SLC25A3, LIMS1, ABCF2, PSAP, CAST, AHCYL1, RBMS1, SSRP1, GMPS, RC3H2, KIF5C, MRPL16, RAC1, NQO1, TRIM56, PRXL2A, GCN1, SMARCC1, FLNC, LAMP1, SASS6, BLVRA, SRP72, LSM6, RPL37A, ARPC4, PNMA3, ENAH, PRDX6, NDUFA8, LSM14A, SMG1, SPTBN2, PHOX2B, DDX46, ARPC1A, MUC5B, RBM8A, CST4, SNRPA, LRCH3, CYB561D2, TUBB3, APPL1, WDR1, CS, SSR3, DDX18, PMPCA, CERS2, ATP5MG, KPNB1, CCT7, DOCK7, PRPF3, SSR1, PIGU, RPS19, FARSA, KRT31, GIPC1, PSMD13, RASAL3, EIF3E, LONP1, STOML2, COX5A, NSFL1C, ALB, PSMA4, HMGN1, ATXN2, PLIN2, ALDH18A1, NOP58, DDX17, SRPRA, DIS3, SEH1L, TIA1, TLN1, U2SURP, NSUN2, AKR1C1, HNRNPL, TKT, PRPS1, RPL27, RAB3D, PAK4, RRM2, ARF6, SHROOM4, TBK1, HNRNPA1L2, EXOC1, WNT1, PNP, AP1B1, LCP1, RBBP7, NUP133, ROCK2, USP39, PSMB2, PREP, CALCOCO2, AP3M1, XRCC5, HMGB1, CTNND1, ACP3, CPNE2, PMVK, PPIB, PDHB, PSMD5, LMNA, TSFM, FGB, ATP1B3, ZNF326, PDLIM5, DHX29, NUP214, IMPA1, SCGB1D2, ITGAV, KRT38, PRKD3, SDR9C7, RPL21, CDC5L, ALDH3A2, HMGB2, LSM3, EIF2AK2, DPYSL2, TRMT10C, AP1M1, TBL3, AIMP2, FOCAD, CPNE1, MGST2, ERP44, PRKAR2A, NPC2, CSTF2, PSMD11, HBA1, BCLAF1, EIF4A3, APMAP, KRT80, ALDH9A1, DBI, MATR3, ALDH1B1, UBA1, VWA8, NEDD4, PKP2, CPSF7, ADSL, NASP, DHX57, PABPN1, RAB21, AP3B1, YWHAZ, LETM1, EIF3I, RO60, SNX5, TTC34, NUBPL, CYGB, CMAS, MYL6, TPP1, KRT33B, TOP3B, MYH10, TUT4, ATP6V0A1, CDSN, DHX9, GK, POF1B, SCD, AGFG1, RPL15, ANXA8L1, HSPH1, FBL, SUGP2, AIMP1, PDLIM1, UBXN1, SRSF7, HNRNPA3, AP2B1, LRRC59, ABCD3, RAB3GAP1, HACD2, SRP9, HDHD5, JCHAIN, COPB1, PPIH, ISOC1, EEF2, C8orf33, RPL13A, CARHSP1, PIP, PSAPL1, EGFR, PMM2, NDUFV2, TAF15, NDUFS1, TMSB10, CLU, LMNB1, RAB43, PIK3R4, ADH5, SNRNP200, PHB2, TUBB8B, XRN2, STAU1, GOT2, STOM, PFDN2, SERPINB7, ELANE, PSMC6, EEF1A1, FXR2, CLIP1, CST6, ATP6V1B2, PRDX2, CEP131, PDHA1, YIF1B, LTA4H, TPRG1, CKB, DERL1, S100A11, RBM14, CCT2, RPL13, POM121L2, TSLIG3A, PSMA1, MCM5, PRPF19, GLS, XRN1, RAB14, SNU13, FDPS, AK2, RACK1, UQCRC2, H4C1, CCT4, RPL3, FKBP3, SH3GL1, AP2A1, DDX3X, MYH1, KRT2, RPLP1, SRSF2, TNS1, ALOX15B, SOD2, BPIFB1, HNRNPM, SPRR1B, EIF3D, ZC3HAV1, EIF3H, PLOD1, NHLRC2, LIN28B, MYBBP1A, GLUD1, TMEM263, TUBA4A, KRT27, PDPR, MAP4, MAP1S, TPR, KRT71, PRMT1, STAT1, PCYOX1, MCM4, SCGB1D1, YTHDF1, PLEC, GOLT1B, SORBS3, CSTB, EIF4H, GORASP2, TTF2, IGF2R, SETD3, PRDX5, TCN1, RTN4, LSM4, LSM7, TREX2, RPS3A, YTHDF2, RPL6, VASP, HSP90AA1, H1-5, SEMG1, TMEM165, YWHAH, SERPINH1, AFG3L2, CHCHD3, GDPD3, ACSL3, PURB, PARP1, DDX23, ZNF207, ATP6V1E1, TMED9, NCKAP1, SLC25A5, FGA, PSMD8, APOA1, NCEH1, PFKM, EBNA1BP2, RAB10, SLC7A5, FLII, MIF, DHCR24, MARF1, GART, MYH4, COX7A2, TM9SF3, UPF2, AAMP, COX4I1, LMO7, MYO18A, CSE1L, PPA1, SMN1, ABHD10, LPP, SLC39A14, CTSH, PPP1CC, CDHR3, TDRD15, ZMPSTE24, ATG3, ATP13A1, RPL8, SNRPB2, CIAPIN1, RNPS1, TBCA, HSPA5, KLK10, MDH2, LUC7L3, OSBPL8, SELENBP1, MADD, SRRT, PA2G4, SRP68, MPDU1, EIF3G, SEC13, USP14, CFAP99, CHMP4B, PPFIBP2, PLA2G4B, EIF2S2, IPO4, RPS10, SPTLC1, KLK7, MSI1, ERLIN2, IQGAP2, MAP3K7, SPATS2, SPATS2L, TPM3, AARS1, QARS1, CRKL, HSPA6, PTBP3, NMT1, TUFM, COL1A1, NUGGC, EXOSC3, PTDSS1, ENO3, AVEN, YARS2, NHERF1, SCGB2A2, LYPLA1, PITPNB, PKN2, ARHGEF2, YBX3, TUBB, CCT5, PCCB, ELOVL1, RPL10A, S100A7, RPS8, SF1, EIF2S1, HMGN2, ARG2, TXNDC5, CDK2, DMRT1, HYOU1, LSM5, S100A14, CFL1, RPL17, VAT1, TRIM25, SLPI, TXNRD1, MOGS, KRT7, UQCRC1, HNRNPA1, MGST1, ENO1, NSF, SRPRB, YTHDC2, TNPO1, ATP6V1A, GBF1, DDX6, ROCK1, ANXA4, DYNC1I2, CRELD2, PSMC2, PTGES3, NEDD8, SMR3B, RFT1, SUCLG1, GGH, NUP155, NUCLEOLIN, EIF3C, TCERG1, ERGIC2, HAT1, EIF5A, ALDH1A3, TMEM214, RPS16, TPT1, VIL1, PRDX4, SSR4, NFX1, MCTS1, PSMD14, MBNL1, NDUFA13, CAPRIN1, SEC16A, RAB8A, DCTN2, TOPBP1, CORO1C, PAWR, METAP1, PLS3, DKC1, EMG1, RPL23, KRT36, HNRNPU, MYH14, COPG1, S100A2, TCOF1, ATXN2L, KRT74, FAF2, ACTC1, PATL1, BCAS2, EPRS1, PSMD10, KRT75, PSAT1, SNRPD3, GEMIN4, LTF, SEC24A, CSTF3, CYCS, SEC23B, MPST, RHOA, EEA1, HINT1, COASY, CAPZA2, RHBDD2, CCT3, AKR1C3, HSP90AB1, CCT8, PPIL3, EXOC8, TRIM26, ACADSB, RBM4, CSTA, TGM3, LRRFIP1, LCLAT1, DYNLT1, KRT24, SRSF1, CIRBP, HNRNPH1, PTCD3, SYPL1, PFDN5, RAB3B, TMEM106B, CTTN, GSN, EIF5, INF2, KRT81, TAX1BP1, MT-CO2, IARS1, MIA3, PALLD, TFG, SLC25A11, FABP5, CDC37, RPS29, CYC1, PPP1CB, CROCC2, SLC35E1, RBBP4, LGALS3, EIF1AX, EXOSC10, BZW1, GLG1, DUSP9, HSD17B12, ASNS, STT3A, PDCD11, MCCC1, UBE2M, NUP35, GLOD4, DNMT1, NOB1, PTPN23, TWNK, RPL18A, ACSL4, RPL38, PAICS, TOP1, KNDC1, SLC16A3, DLAT, PEG10, CRISP3, FMR1, UPF3B, AFDN, KHDRBS1, MYO1B, LAMC1, IGF2BP1, ACLY, HNRNPR, RPS27A, YOD1, RAB18, PCBP1, SNW1, UBE2K, PARK7, EHD1, EPB41L2, DTD1, PPP2R1A, DSG1, STS, MAP1B, RPS2, ADD1, FLG2, KIF5B, POLR2B, EFL1, KIF13B, PRKAR1A, APOB, RPL36A, SEPTIN2, GC, CLIP2, M6PR, BPIFA2, MAP3K20, RAB6A, LY6G6C, DIAPH1, ACTN4, GNG12, RTCB, KRT3, IDI1, DNAJB1, YWHAQ, MTDH, MAT2A, SNRPE, ANXA5, LARS1, CAT, TRA2B, CLTC, RPS25, RANBP1, PGAM4, SKIC2, PPIF, SNRPF, ATP5F1B, FASTKD4, DAZAP1, ALDH1A1, STMN1, UBAP2L, COPS3, HLA-DRA, COG3, DYNLL1
